Paper: PMC10865703
Source: Rummagene, which extracts columns of genes from supplementary tables. Genes are given as human symbols even where the study used another organism, and not in the table's order.

Column: 12915_2024_1812_MOESM2_ESM.xlsx-Tab_1_Ref_T_matrix-Unnamed_1; 12915_2024_1812_MOESM5_ESM.xlsx-Tab_1_Sex_subset_matrices-Unnamed_1
Genes (31): ARX, ATP4A, ATP4B, AZGP1, C1QB, CAPN8, CD2, CD3E, CD3G, CDH5, CLEC11A, CXCR1, CXCR2, ERG, FCGR3A, FCGR3B, INSM1, ITGB2, JCHAIN, KIFC1, LGALS4, LIPF, MMP2, NCAPG, NCAPH, PCOLCE, PECAM1, PGC, SLC60A1, ST18, VILL

Column: 12915_2024_1812_MOESM2_ESM.xlsx-Tab_14_scRNAseq_comparison-Unnamed_1
Genes (23): APBA2, APOBEC3H, CCR5, CD2, CD226, CD3E, CD3G, CD8A, CD8B, GZMA, IKZF1, JAML, KLRC4, KLRD1, NCOR2, NLRC3, S1PR4, SIRPG, SLAMF6, SLFN12L, SPN, THEMIS, TMC8

Column: 12915_2024_1812_MOESM2_ESM.xlsx-Tab_14_scRNAseq_comparison-Unnamed_12
Genes (94): ACO2, ACSS1, ALDOB, ANGPTL3, ASAH2, ATP4A, ATP4B, ATP8A1, AUH, BCKDHA, C22orf23, CCKBR, CCNJL, CKMT2, CLCNKA, CLIC6, CNGA1, CPA2, CYB5R1, DDN, DUSP19, ENPP5, ESRRB, ESRRG, ETNPPL, FAM222A, FGA, FGB, FNDC10, FRMD1, GBGT1, GCNT2, GMPR, GPR155, GRIA4, GRIP2, GUCA1C, GUCA2B, HRH2, IDH2, IGFBP2, KCNJ10, KCNJ13, KCNQ1, KLHDC8A, MDH1, MICALL1, MPC1, MT-CO1, MT-ND1, MT-ND4, NNT, ODAM, PACSIN1, PAQR5, PDHA1, PIGN, PNPLA1, PPARGC1A, PXMP2, RAB11FIP2, RAP1GAP, RAP1GAP2, RAPGEF4, RP1, SCN2A, SERPINA4, SERPINA5, SH3GL2, SIGLEC11, SLC12A3, SLC1A1, SLC26A7, SLC2A12, SLC4A2, SLC60A1, SLC9A3, SMYD2, SYT13, TBC1D14, TBC1D9, TFR2, TM7SF2, TMEM116, TMEM161B, TMEM171, TMEM86B, TPCN2, TRIM50, TRIM73, TRIM74, TUBA3C, UNC5A, WNK4

Column: 12915_2024_1812_MOESM2_ESM.xlsx-Tab_14_scRNAseq_comparison-Unnamed_18
Genes (418): AACS, AADAC, ABCC3, ABCC5, ABHD17C, ABLIM1, ACER2, ACSS2, ADGRF1, ADGRG2, ADH1C, ADH7, ADIPOR2, AGR2, AGR3, AKR1B10, AKR1B15, AKR1C2, AKR1C3, ALDH3A1, AMN, ANG, ANKDD1B, ANKS4B, ANO7, ANXA10, AP1M2, AP1S3, ARHGAP42, ARHGEF16, ARHGEF5, ARL14, ASCC2, ASL, ASPHD2, ATP10B, ATP2A3, AXDND1, B3GNT6, B3GNT7, BCAR1, BCAS1, BCL2L15, BICDL1, BLNK, BTNL8, BZW2, C19orf33, C1orf210, CA2, CAPN5, CAPN8, CAPN9, CBLC, CBR1, CCDC120, CCND1, CD2AP, CDCP1, CDHR2, CDS1, CEACAM5, CENPV, CFAP73, CGN, CHMP4C, CHST5, CKMT1A, CKMT1B, CLDN18, CLDN23, CNNM4, COL17A1, CORO2A, COTL1, COXFA4L3, CRB3, CREB3L3, CTNND1, CTSE, CWH43, CYP2C18, CYP2C19, CYP2C9, CYP2J2, CYP2S1, CYP3A5, CYP4F11, CYP4F12, CYP4F3, CYSTM1, DDR1, DENND11, DHCR7, DIAPH1, DNM2, DNMBP, DOK4, DOP1B, DQX1, DSC2, DUOX2, DUOXA2, EBP, EEF1A2, EEIG1, EFHD2, ELF4, ELOVL6, EPCAM, EPS8L1, EPS8L3, ERLN, ERN2, ESRP2, ESRRA, ETNK1, F11R, F2RL1, FA2H, FAM177B, FAM20A, FAR1, FBXW10B, FER1L6, FGFBP1, FMN1, FOXA3, FOXH1, FOXQ1, FSIP2, FUT2, FUT3, FXYD3, GALE, GALNT3, GALNT4, GALNT5, GALNT6, GCKR, GCNT3, GDA, GDPD2, GIPR, GJB3, GKN1, GKN2, GMDS, GOLM1, GPD2, GPR35, GPX2, GSDMB, GSR, HHLA2, HNF4A, HNF4G, HTATIP2, HYAL1, IGF2BP2, IGSF9, IL17REL, IL1B, IL1RN, IL22RA1, INAVA, IQCH, ITGB6, ITPKA, ITPR3, JUP, KCNK1, KCNK10, KCNK5, KCNN4, KLF5, KPNA7, KRT15, KRT19, KRT20, KRT8, KRTCAP3, LAD1, LAMA3, LAMB3, LGALS4, LGALS9, LGALS9B, LGALS9C, LIMK2, LIPH, LMO7, LPCAT3, LPCAT4, LPIN2, LRRC66, LSR, LYPD6B, MACIR, MAL2, MAPK13, MCU, MGAT4B, MIA2, MISP, MKRN2OS, MLPH, MMP15, MPDU1, MRAP2, MROH1, MRPS18A, MSMB, MST1R, MSX2, MUC1, MUC13, MUC5AC, MUCL3, MYEOV, MYH14, MYL4, MYO1A, MYO5B, MYO5C, MYO6, NAPRT, NBEAL2, NCEH1, NECTIN2, NECTIN4, NGEF, NHERF4, NHSL3, NPAS1, NQO1, NR1I2, NRG4, OASL, OCIAD2, OMP, OSBPL2, OSBPL7, OVOL2, PARD6B, PCDH1, PELI2, PERP, PGCKA1, PHGR1, PIP4K2C, PITPNM1, PKP3, PLA2G10, PLA2G4F, PLAAT2, PLAC8, PLCH1, PLEK2, PLEKHA7, PLEKHG6, PLPP2, PLS1, PLXNB2, POF1B, PPARG, PPIF, PPP1R1C, PRKCD, PROM2, PRR15, PRSS12, PRSS22, PRSS3, PSAPL1, PSORS1C2, PTER, PTGR1, PTK6, PTPRF, PTPRH, RAB11FIP1, RAB25, RAB27A, RAB27B, RALGPS1, RAPGEFL1, RASAL1, RASEF, RASSF6, RBM47, RDH12, RDH13, RECQL5, REEP4, REG4, REP15, RFLNA, RHBDL2, RHOF, RHOV, RHPN2, RIPK4, RNF223, RPS6KA1, S100A14, S100P, SACK1B, SACK1E, SACK1H, SCGB2A1, SCIN, SCNN1A, SCNN1B, SCNN1G, SDC1, SDCBP2, SDR16C5, SEMA4G, SERINC2, SFN, SGSM3, SH2D3A, SH3BGRL2, SHH, SHPK, SHROOM3, SIRT7, SLC10A5, SLC16A5, SLC17A9, SLC22A23, SLC26A5, SLC35D2, SLC37A1, SLC39A11, SLC44A2, SLC44A4, SLC45A3, SLC45A4, SLC4A8, SLC50A1, SLC5A5, SLC67A1, SLC7A11, SLC9A1, SMAGP, SMIM22, SMIM24, SMIM5, SMPD3, SOSTDC1, SOX21, SPACA4, SPATA13, SPINK13, SPINK4, SPINK5, SPINK7, SPINT1, SPINT2, SPIRE2, SPPL2B, SPTSSB, ST14, STAP2, STXBP2, STYK1, SULT1B1, SULT1C2, SYT8, SYTL2, SYTL5, TC2N, TESC, TFF1, TFF2, TGFA, TJP3, TM4SF5, TMC4, TMC7, TMEM134, TMEM163, TMEM38A, TMEM45B, TMEM54, TMEM63B, TMEM82, TMPRSS2, TMPRSS4, TNNI1, TOR4A, TRAF4, TRAK1, TRIM16, TRIM31, TRNP1, TSPAN1, TSPAN8, TST, TTC22, TTC39A, UGT1A1, UGT1A10, UPK1B, UPK3B, USH1C, VAMP8, VILL, VPS37B, VSIG1, VWA3B, VWA7, XKR9, ZDHHC13, ZNF165, ZSCAN4

Column: 12915_2024_1812_MOESM2_ESM.xlsx-Tab_14_scRNAseq_comparison-Unnamed_29
Genes (152): ABHD6, ACO1, ADORA3, AIF1, ALOX5AP, AOAH, AP3B1, APBB1IP, ARHGAP30, ARL11, ATP6V0D1, BTK, C1QA, C1QB, C1QC, C3AR1, C5AR2, CALHM6, CARD9, CCR1, CCT5, CD14, CD163, CD163L1, CD300A, CD300C, CD38, CD4, CD53, CD68, CD84, CD86, CFP, CHI3L2, CLEC12A, CLEC5A, CLEC7A, CLP1, CORO1A, CSF1R, CYBB, CYTH4, DNAJC14, DOK3, EBI3, EMB, ETFA, F13A1, FADD, FCER1G, FCGR1A, FCGR3A, FGD2, FLT3, FPR3, GMFG, GPR34, GPSM3, GRN, HAVCR2, HCK, HCLS1, HK3, HMOX1, IGFLR1, IGSF6, IL10RA, IL2RA, IRF5, ITGB2, KTI12, KYNU, LAIR1, LAPTM5, LAT2, LCP1, LILRA1, LILRA2, LILRB1, LILRB2, LILRB4, LRRC25, LST1, LY86, MFSD1, MPEG1, MRC1, MRPL13, MS4A4A, MS4A6A, MS4A7, MTX1, MYD88, NCF4, NCKAP1L, NFAM1, NLRC4, NOP10, NUBP1, P2RY13, PARP4, PARVG, PCSK7, PEAK3, PHB1, PIGS, PIK3AP1, PIK3R5, PROK1, PRSS36, PSMA5, PTAFR, RAB5C, RGS19, RNASE2, RNASE6, RTCB, SASH3, SCIMP, SECTM1, SELPLG, SIGLEC14, SIGLEC16, SIGLEC7, SIGLEC9, SIRPB2, SLA, SLAMF8, SLC1A3, SLC37A2, SLC7A7, SNX20, SPI1, SQOR, STAC3, TBCC, TFEC, THEMIS2, TIPE2, TLR2, TLR6, TLR8, TMEM150B, TMIGD3, TRAPPC1, TRPM2, TYROBP, VAV1, VSIG4, WAS, WDFY4, ZC3H12D

Column: 12915_2024_1812_MOESM2_ESM.xlsx-Tab_14_scRNAseq_comparison-Unnamed_40
Genes (84): ADGRF5, ADGRL4, AHCTF1, ARHGEF12, ATOH8, BEND7, BMX, BRWD3, CCDC85A, CCNJ, CD36, CD93, CDH5, CLEC14A, CLOCK, CREBZF, CRYBG3, CYYR1, DDI2, DHX40, DOCK9, EPAS1, ERG, ESAM, FAM110D, FLT1, FOXO3, FZD6, GALNT15, GALNT18, GARRE1, GJA5, GPIHBP1, GPR4, ICE1, JAG2, KDR, KIAA0040, KIAA1143, KLF11, LRRC32, LRRC8C, MDN1, MMRN2, MRTFB, MYO1B, MYSM1, NFAT5, NOTCH4, NR5A2, NUAK1, PECAM1, PIK3C2A, PIK3R3, PLEKHG1, PLVAP, PODXL, PTK2, PTPRB, PTPRM, RASAL2, RBM28, ROBO4, RPGR, S1PR1, SDE2, SEMA3G, SEMA6B, SHE, SOS2, SOX18, SOX7, SPAAR, TEK, TGFBR2, TMEM38B, TRIM33, VWF, WDFY3, ZKSCAN8, ZNF366, ZNF770, ZNF800, ZNF805

Column: 12915_2024_1812_MOESM2_ESM.xlsx-Tab_14_scRNAseq_comparison-Unnamed_51
Genes (156): ABHD14A, ADAMTS7, ADAMTSL1, ADGRB2, ARHGAP15, ARHGAP22, ASIC1, BEND6, BST1, C1QL1, C1QTNF2, CALB2, CAPN6, CBLN3, CCDC80, CD248, CD83, CDHR1, CERCAM, CIB2, CLEC11A, CMA1, CMTM5, COL14A1, COL1A1, COL1A2, COL5A1, COL9A1, COLGALT2, COPZ2, CST3, CTSG, CTSK, CYS1, DDIT3, DKK3, DPT, ECM1, EFEMP2, EMILIN1, EMILIN3, EPHB2, FAIM2, FAM171A2, FAM180A, FAM180B, FBLN1, FBXL22, FKBP10, FLT3LG, FNDC1, FOLH1, FXYD2, GAL3ST4, GFRA3, GLIS1, GPR153, GRIA3, GSTM5, H2BC21, HAAO, HAP1, HHIPL1, HSPB1, HTRA3, IFI27L2, IFI6, IGDCC4, IL34, ISG15, ISLR, ITM2C, KCNIP1, KRT24, LGALS1, LOXL1, LRRC20, LRRTM1, LSAMP, LSP1, LTBP4, LUM, MATN2, MFAP2, MFAP4, MMP11, MMP17, MMP2, MMP23B, MOXD1, MRC2, MXRA8, NELL1, NMUR1, NRXN2, NTM, NTRK1, NTS, NXNL2, OAF, OLFML1, OMG, P2RX2, P2RX7, P3H3, P3H4, PAMR1, PCOLCE, PDGFRL, PDLIM2, PI16, PLAAT5, PLAC9, PMP2, PRR33, PRRG3, PTGDR, PTGDS, PTGER1, PTGES, PTN, RAB3A, RARRES2, RBP1, RCN3, RCOR2, RXRG, S100A4, S100B, SCN4B, SFRP2, SFRP4, SGCG, SHISA3, SMO, SOX12, SPON2, SRPK3, SSC5D, TCEAL5, THY1, TMEM176A, TNFSF9, TNN, TNNT3, TNXB, TRIL, TRO, TSPAN11, VCAM1, VCAN, VEGFD, VMO1, WFDC1, XKR4, ZNF575

Column: 12915_2024_1812_MOESM2_ESM.xlsx-Tab_14_scRNAseq_comparison-Unnamed_62
Genes (74): ACTL6B, AMER3, ARX, BAIAP3, C8G, CACNA1A, CAMK2B, CELF3, CELSR3, CHGA, CLDN3, COL22A1, CPLX2, CROCC2, CYP4F2, DACH2, DIRAS2, DNAI1, DPEP1, EFNB3, EVA1A, FAM163B, FEV, GOLGA7B, GRAMD2A, HEPACAM2, INSM1, KCNC3, KCNH6, KCNH8, KCNT1, KIRREL2, KSR2, LHX5, MATN4, MBOAT4, MEGF11, MS4A8, MYO3A, NECAB2, NEUROD1, NKX2-2, NPHS1, NPM2, PDZK1, PGBD5, PRKCG, PRR36, PTF1A, PTPRT, RBPJL, RFX6, RIMBP2, RPRML, SCG5, SCGN, SERPINA10, SLC18A1, SLC35D3, SLC35F3, SLC38A3, SRRM4, ST18, STXBP5L, TM4SF4, TMEM145, TPH1, TTLL6, UNC13A, UNC5D, UNC79, VSTM2L, VWA5B2, XKR7

Column: 12915_2024_1812_MOESM2_ESM.xlsx-Tab_14_scRNAseq_comparison-Unnamed_73
Genes (83): ACSM3, ALG5, ALOX15B, AMACR, ASB9, AZGP1, B3GAT1, BHLHA15, C16orf89, C5, CCDC110, CCKAR, CEBPA, CELA3B, CHIA, CYP4X1, DCXR, ELAPOR1, EPB41L4B, EPHA5, ERO1B, GGT1, GPER1, GPHA2, GPR150, GPT2, HDLBP, HS3ST4, HTR1E, INPP5J, IRX2, KCTD8, KIAA1958, LEPR, LIPF, LIPJ, LIPK, LIPN, LRRC17, MATCAP2, MOGAT1, MT1F, MT1G, MT1H, P4HB, PAIP2B, PC, PEBP4, PGA4, PGA5, PGC, PIERCE2, PLPP5, POPDC3, POU2AF2, PRDX4, RAB26, RAB3D, RETREG1, RNLS, SARDH, SCUBE2, SERP1, SERPINI1, SIX4, SLC13A3, SLC16A10, SLC1A2, SLC38A5, SLC39A14, SLC43A1, SPTBN2, SRPRB, TBC1D30, TECPR1, TGM3, TIFA, TMED6, TMEM52, TMEM97, TRIM36, WIPI1, ZSCAN2
